Paper: PMC4995651
Source: Rummagene, which extracts columns of genes from supplementary tables. Genes are given as human symbols even where the study used another organism, and not in the table's order.

Column: 12859_2016_Article_1181.nxml--Unnamed_0
Caption: Of the top hypotheses, the majority are immunological (See Table **5**)  Top regulators predicted by the algorithm. FDR corrected p-values of the 3 scoring schemes are listedIL1BJUNIL6FOSL1FGF2
Genes (5): E2F2, MYC, DNAJC3, MAX, E2F3

Column: 12859_2016_Article_1181.nxml--Unnamed_6
Caption: Of the top hypotheses, the majority are immunological (See Table **5**)  Top regulators predicted by the algorithm. FDR corrected p-values of the 3 scoring schemes are listedIL1BJUNIL6FOSL1FGF2
Genes (5): CXCR2, EGR1, CSF2, GAST, JUN

Column: 12859_2016_Article_1181.nxml--Unnamed_12
Caption: Of the top hypotheses, the majority are immunological (See Table **5**)  Top regulators predicted by the algorithm. FDR corrected p-values of the 3 scoring schemes are listedIL1BJUNIL6FOSL1FGF2
Genes (5): CDKN1A, RBX1, E2F1, SKP2, ADORA2B

Column: 12859_2016_Article_1181.nxml--Name
Caption: Of the top hypotheses, the majority are immunological (See Table **5**)  Top regulators predicted by the algorithm. FDR corrected p-values of the 3 scoring schemes are listedIL1BJUNIL6FOSL1FGF2
Genes (5): IL6, FOSL1, FGF2, JUN, IL1B
